Paper: PMC7683491
Gene lists read by software from the paper's tables and supplementary files (Rummagene). Names were converted to human gene symbols, whatever the organism studied; row order is not kept.

Column: 428_2020_2853_MOESM1_ESM.xlsx-Tabelle1-ABL1
Caption: (XLSX 9 kb)
Genes (19): AR AMER1 AKT1 BRAF BCL6 ARID2 BTK ASXL1 BCOR APC ATM BAP1 BRCA1 BRCA2 ARID1A ALK BRIP1 AKT2 ATRX

Column: 428_2020_2853_MOESM1_ESM.xlsx-Tabelle1-BUB1B
Caption: (XLSX 9 kb)
Genes (19): DDB2 CHEK2 CBL CYLD CREBBP CIC CSF1R CBLB CDK12 CD79A CDC73 CDK4 CARD11 CTNNB1 CRLF2 CDKN2A CD79B CDH1 DAXX

Column: 428_2020_2853_MOESM1_ESM.xlsx-Tabelle1-DDR2
Caption: (XLSX 9 kb)
Genes (19): FBXO11 FAS EZH2 FBXW7 DICER1 FANCA ERBB2 ERBB3 ERBB4 FANCD2 EPCAM FANCE ERCC5 ESR1 TENT5C ECT2L EP300 EGFR DNMT3A

Column: 428_2020_2853_MOESM1_ESM.xlsx-Tabelle1-FGFR2
Caption: (XLSX 9 kb)
Genes (19): GATA3 FLCN HSPH1 GATA2 GRIN2A HRAS HNF1A GATA1 H3C2 H3-3A FH FLT3 IDH1 FUBP1 FGFR3 GPC3 GNA11 GNAS GNAQ

Column: 428_2020_2853_MOESM1_ESM.xlsx-Tabelle1-IDH2
Caption: (XLSX 9 kb)
Genes (19): MAP2K1 MAP2K2 KMT2D JAK1 MAP3K1 JAK2 KLF6 MED12 IL7R MAP2K4 MAP4K3 KRAS IL6ST IKZF1 MDM2 KDR KIT JAK3 KDM6A

Column: 428_2020_2853_MOESM1_ESM.xlsx-Tabelle1-MEN1
Caption: (XLSX 9 kb)
Genes (19): PAX5 NOTCH1 MYD88 MUTYH MTOR PALB2 NFE2L2 NRAS NFKBIA MSH6 NF1 NPM1 MSH2 NOTCH2 PBRM1 MLH1 NF2 MET MYC

Column: 428_2020_2853_MOESM1_ESM.xlsx-Tabelle1-PDGFRA
Caption: (XLSX 9 kb)
Genes (19): PRDM1 RET ROS1 PIK3CA PTPN11 SMAD4 RAC1 SLC7A8 PPP2R1A RB1 SETD2 SF3B1 PMS2 PTEN PIK3R1 PRKAR1A PTCH1 SDHB PHF6

Column: 428_2020_2853_MOESM1_ESM.xlsx-Tabelle1-SMARCA4
Caption: (XLSX 9 kb)
Genes (19): STK11 TERT XPC SUFU U2AF1 TSC1 SMARCB1 ZRSR2 TSHR SPOP SRC TSC2 VHL ZNF2 TNFAIP3 SMO TNFRSF14 TP53 WT1
